Paper: PMC4857462
Gene lists read by software from the paper's tables and supplementary files (Rummagene). Names were converted to human gene symbols, whatever the organism studied; row order is not kept.

Column: 97320630012022.nxml--Reference
Caption: network analysis (Figure 3). Subsequently, common pathway genes with specific diseases are thus summarized (**Table 2**)  Description of manually gleaned common pathway genes with known specific diseases.ID = identifier; ATP = adenosine tri-phosphate; K+ = potassium; SLC = solute carrier; ABC = ATP-binding cassette; AMD = age-related macular degeneration; HC = Hemo-chromatosis; GSDV = Glycogen storage disease type 5; GSDIX = Glycogen storage disease type 9; MSUD = Maple Syrap Urine Disease; GSD = Glycogen storage disease type 0; SP = skin photo aging; glyco-genolysis = glycogen breakdownAPOEAMDDLDPHKG1HEPHABCC8
Genes (6): PYGM KCNJ11 SLC40A1 CP APOB LIPC

Column: 97320630012022.nxml--Unnamed_6
Genes (6): PHKG1 DLD HEPH ABCC8 AMD1 APOE
